Paper: PMC3424832
Gene lists read by software from the paper's tables and supplementary files (Rummagene). Names were converted to human gene symbols, whatever the organism studied; row order is not kept.

Column: 1471-2164-13-344-S1.xlsx-Sheet1-Gene_Symbol
Caption: the “normal ZPP” group in the cell samples challenged to lead. A total of **1**  Additional file 1Changes in cellular responses to lead in individuals with high blood ZPP levels  Click here for file
Genes (61): ALMS1, AP2A1, AP3D1, ASF1A, CAND1, CCDC6, CDK13, CHD7, CMBL, DCUN1D1, DHX29, EML4, FBXW12, FGFR1, FUT4, GPR132, HAUS2, HP1BP3, KCNAB1, KCTD20, KIDINS220, KITLG, KRAS, LARP1B, LNX1, LYRM7, MACF1, MARK2, MLLT3, MZT2B, PDE4DIP, PGF, POLR3K, PPIL1, PRDX2, PRR11, PTPN12, PTPRO, RAP2C, RGCC, RSPH10B2, SCAF11, SCAMP1, SEC23B, SEL1L, SLC22A3, SLC35E1, SMCR8, SOD2, SPTBN1, SSBP3, ST3GAL1, TNRC6A, UBXN2A, USP13, USP34, VPS33A, WSB2, ZFYVE16, ZNF160, ZNF827

Column: 1471-2164-13-344.nxml--Gene_Symbol
Caption: whose expression increased 1.5-fold or more in lead-challenged cells, and 58 transcripts corresponded to **3**  Persistent changes in gene expression induced by leadMT1MMT1GMT1HMT1XMT1EMT2AMT1P2MT1FMT1E///MT1H///MT1M///MT1P2EDNRBALDH1A1KITLGTDO2TMEM158FAM70APTGR1ARRDC4AKR1C1AKR1C2ME1SLC7A11ASPHENSG00000204134SLC12A8PIR
Genes (23): AKR1C1, AKR1C2, ALDH1A1, ARRDC4, ASPH, EDNRB, KITLG, ME1, MT1E, MT1F, MT1G, MT1H, MT1HL1, MT1M, MT1X, MT2A, PIR, PTGR1, SLC12A8, SLC7A11, TDO2, TMEM158, TMEM255A
